Paper: PMC5668212
Source: Rummagene, which extracts columns of genes from supplementary tables. Genes are given as human symbols even where the study used another organism, and not in the table's order.

Column: nihms855614.pdf-3-Nearest_Genecode_Gene
Genes (10): SDCCAG8, IGSF9B, GALNT10, GID4, GPM6A, CENPM, ATP2A2, VRK2, DPYD, MAN2A1

Column: nihms855614.pdf-4-Nearest_Genecode_Gene
Genes (8): ETF1, NFATC3, TCF4, STAG1, GRIN2A, CACNA1C, CNNM2, PPP1R16B

Column: nihms855614.nxml--Unnamed_5
Caption: smaller number of individual schizophrenia risk SNPs were associated with increased risk of AD+P. **Table 4a**  (A) SNPs that most consistently were associated with reduced AD+P risk. (B) SNPs that most consistently were associated with increased AD+P risk in the two cohortseQTL indicates genes whose brain expression was found to associate with the identified schizophrenia risk SNP (or its assay proxy) with a false discovery rate < 0.05 in the CommonMind Consortium data set.77 Sherlock indicates additional results of analyses of the CommonMind Consortium data set conducted using a Bayesian approach to prioritize consistency between the disease and eQTL associations in each of the schizophrenia GWAS loci.87 This approach is motivated by recognition that the presence of an eQTL is not sufficient to indicate disease causality and that many SNPs within a locus are highly correlated, thus examination of the joint association of SNP and eQTL is more likely to identify genes contributing to disease risk. Genes identified by Sherlock with a corrected p < 0.05 are shownNearest Genecode GeneSDCCAG8MAN2A1VRK215kb 5′ of AC009518.47.9kb 5′ of VPS45RP11-586K2.1RP11-708B6.222kb 5′ of PCDHA1DPYD147kb 5′ of VRK2ATP2A2C17orf3912kb 5′ of CNKSR2GALNT10GPM6A9.7kb 3′ of TRANK175kb 5′ of AC079163.1IGSF9BCENPMGRIN2A16kb 3′ of RP11-214L13.125kb 3′ of SLC39A8PPP1R16BTCF4CNNM2CACNA1CNFATC3STAG1ETF1
Genes (18): CNNM2, VRK2, SDCCAG8, GID4, ATP2A2, CACNA1C, DPYD, GALNT10, ETF1, STAG1, CENPM, PPP1R16B, MAN2A1, GPM6A, GRIN2A, IGSF9B, NFATC3, TCF4
